Paper: PMC8019513
Gene lists read by software from the paper's tables and supplementary files (Rummagene). Names were converted to human gene symbols, whatever the organism studied; row order is not kept.

Column: 12943_2021_1355_MOESM6_ESM.docx-0-Gene_name
Caption: transcription polymerase chain reaction (RT-PCR) was used to measure mRNA transcription levels of chemokines CXCL**1**  Additional file 6: Supplementary Table 1. Primers for quantitative real-time PCR
Genes (12): CXCL1 CXCL2 CXCL3 CXCL5 CXCL6 CXCL8 CXCR1 CXCR2 GAPDH MIF PPBP TCEAL1
